Paper: PMC7878905
Source: Rummagene, which extracts columns of genes from supplementary tables. Genes are given as human symbols even where the study used another organism, and not in the table's order.

Column: 41467_2020_20877_MOESM4_ESM.xlsx-SD3-Supplementary_Data_3_Statistics_of_the_qualifying_variants_contributing_to_significantly_metabolite-associated_genes
Caption: Supplementary Data 1–12
Genes (26): ACADM ACP2 ACSF3 ACY1 AFMID ALDH6A1 ALDH9A1 ALPL ASL BBOX1 CALY DMGDH FOLH1 HAL NAT1 OPLAH OR8U3 PHYHD1 PTER PYROXD2 RIOX1 RNPEP SLC6A19 SUGCT TTC38 UPB1

Column: 41467_2020_20877_MOESM4_ESM.xlsx-SD4-Unnamed_1
Caption: Supplementary Data 1–12
Genes (116): ABO ACADM ACP2 ACSF3 ACVRL1 ACY1 ADGRB2 AFMID AIMP1 ALDH6A1 ALDH8A1 ALDH9A1 ALMS1 ALPL AMPD1 APLNR AQP1 ARHGAP17 ASL ATP2B2 BBOX1 BRD1 BUB1B C2 CALY CHCT1 CLEC4F COPA CPT1C DCUN1D2 DECR2 DEFB118 DHTKD1 DHX57 DIPK1C DMGDH DNAJC3 DPYD DVL1 DYRK4 DYSF FAT1 FOLH1 FSCB GAREM2 GPCPD1 HAL HAO2 IFIH1 IFTAP IL36RN ITGA4 KDELR3 KRIT1 LHCGR LNPEP LRRC15 MMUT MOAP1 MTUS1 MUSK NAALAD2 NAT1 NAT8 NCOA7 NEK1 NFRKB NME9 NOL6 NPC2 NUP188 OGDHL OPLAH OR4C16 OR4S1 OR5AP2 OR5D13 OR8U3 OR9Q1 PCOLCE PHYH PHYHD1 POMGNT2 PTER PYCR3 PYROXD2 RIMBP2 RIOX1 RMC1 RNPEP RSKR SACK1G SCEL SCN5A SLC10A2 SLC47A1 SLC6A19 SRRM5 SUGCT SYPL2 TAP2 TEKTIP1 TIMELESS TRIM69 TTC38 TTLL9 UGT2B7 UPB1 ZC3H7B ZNF17 ZNF213 ZNF277 ZNF655 ZNF710 ZNF793 ZNHIT6

Column: 41467_2020_20877_MOESM4_ESM.xlsx-Sheet1-geneName; 41467_2020_20877_MOESM6_ESM.xlsx-Sheet1-geneName
Caption: Supplementary Data 1–12
Genes (19): ACADM ACP2 ACSF3 ACY1 AFMID ALDH9A1 ALPL ASL DMGDH HAL NAT1 OPLAH OR8U3 PHYHD1 PTER SLC6A19 SUGCT TTC38 UPB1

Column: 41467_2020_20877_MOESM4_ESM.xlsx-Sheet2-geneName; 41467_2020_20877_MOESM6_ESM.xlsx-Sheet2-geneName
Caption: Supplementary Data 1–12
Genes (75): ABO ACADM ACP2 ACSF3 ACVRL1 ACY1 AIMP1 ALDH6A1 ALDH8A1 ALDH9A1 ALMS1 ALPL AMPD1 APLNR ARHGAP17 ASL ATP2B2 BBOX1 BRD1 BUB1B C2 CALY CD226 CPT1C DECR2 DEFB118 DHTKD1 DIPK1C DMGDH DPYD DVL1 DYRK4 EXOSC9 FBXW5 FOLH1 FSCB HAL IFIH1 IL36RN ITGA4 KRIT1 LHCGR LNPEP MMUT MOAP1 MUSK NAALAD2 NAT1 NAT8 NCOA7 NEK1 NFRKB NOL6 NPC2 NUP188 OGDHL OPLAH PHYH PTER PYROXD2 RNPEP SCEL SCN5A SCYL1 SFI1 SLC10A2 SLC47A1 SLC6A19 TAP2 TMPRSS3 TRIM69 UGT2B7 UPB1 ZNF213 ZNF655

Column: 41467_2020_20877_MOESM4_ESM.xlsx-gene-Unnamed_0; 41467_2020_20877_MOESM6_ESM.xlsx-gene-Unnamed_0
Caption: Supplementary Data 1–12
Genes (107): ABO ACADM ACP2 ACSF3 ACVRL1 ACY1 ADGRB2 AFMID AIMP1 ALDH6A1 ALDH8A1 ALDH9A1 ALMS1 ALPL AMPD1 APLNR ARHGAP17 ASL ASPA BBOX1 BRD1 BUB1B C2 CALY CD226 CLEC4F CPT1C DCUN1D2 DECR2 DEFB118 DHTKD1 DHX57 DIPK1C DMGDH DPYD DVL1 DYRK4 EXOSC9 FBXW5 FOLH1 FSCB GAREM2 HAL IFIH1 IL36RN ITGA4 KDELR3 KRIT1 LHCGR LNPEP LRRC15 MMUT MOAP1 MUSK NAALAD2 NAT1 NAT8 NCOA7 NEK1 NFRKB NME9 NOL6 NPC2 NUP188 OGDHL OPLAH OR4S1 OR5AP2 OR5D13 OR8U3 OR9Q1 PHYH PHYHD1 POMGNT2 PTER PYCR3 PYROXD2 RIOX1 RMC1 RNPEP RSKR SCEL SCN5A SCYL1 SFI1 SLC10A2 SLC47A1 SLC6A19 SRRM5 SUGCT SYPL2 TAP2 TEKTIP1 TMCC2 TMPRSS3 TRIM69 TTC38 TTLL9 UGT2B7 UPB1 ZC3H7B ZNF17 ZNF213 ZNF655 ZNF710 ZNF793 ZNHIT6

Column: 41467_2020_20877_MOESM4_ESM.xlsx-gene-Unnamed_2; 41467_2020_20877_MOESM6_ESM.xlsx-gene-Unnamed_2
Caption: Supplementary Data 1–12
Genes (25): ACADM ACP2 ACSF3 ACY1 AFMID ALDH9A1 ALPL ASL BBOX1 CALY DMGDH FOLH1 HAL NAT1 OPLAH OR8U3 PHYHD1 PTER PYROXD2 RIOX1 RNPEP SLC6A19 SUGCT TTC38 UPB1

Column: 41467_2020_20877_MOESM4_ESM.xlsx-SD5-Unnamed_2
Caption: Supplementary Data 1–12
Genes (11): AASS ACADM ACADSB ACY1 CTH DMGDH GLB1L HAL IVD PAH SLC7A9

Column: 41467_2020_20877_MOESM4_ESM.xlsx-SD6-Supplementary_Data_6_Statistics_of_the_qualifying_variants_contributing_to_significantly_metabolite_ratio-associated_genes
Caption: Supplementary Data 1–12
Genes (7): ACADM ACY1 CTH DMGDH IVD PAH SLC7A9

Column: 41467_2020_20877_MOESM4_ESM.xlsx-SD8-Unnamed_2
Caption: Supplementary Data 1–12
Genes (30): ACADM ACP2 ACSF3 ACY1 AFMID ALDH6A1 ALDH9A1 ALPL ASL BBOX1 CALY CTH DMGDH FOLH1 HAL IVD NAT1 OPLAH OR8U3 PAH PHYHD1 PTER PYROXD2 RIOX1 RNPEP SLC6A19 SLC7A9 SUGCT TTC38 UPB1

Column: 41467_2020_Article_20877.nxml--Gene
Caption: of the implicated genes in a whole-body, organ-resolved model of human metabolism integrating physiological traits**4**  Comparison of in silico knockout whole-body metabolic models versus healthy whole-body metabolic models using COBRA modeling with GWAS resultsHALALPLASLaALDH6A1DMGDHACY1N-acetylglutamateUPB13-Ureidopropionate
Genes (6): ACY1 ALDH6A1 ALPL DMGDH HAL UPB1
